Gene lists read by software from the paper's tables and supplementary files (Rummagene). Names were converted to human gene symbols, whatever the organism studied; row order is not kept.

Genes (10): CD44, GLIPR1, HPRT1, INHBA, LACTB, LAMA3, SERPINE2, SNAI2, TGM2, WNT7A
Column: LSA-2022-01510_TableS2.docx-0-GENE

Paper: PMC9664245
